Source: Rummagene, which extracts columns of genes from supplementary tables. Genes are given as human symbols even where the study used another organism, and not in the table's order.

Genes (8): ARID5B, BAZ1B, CCR6, CHLSN, DDAH2, PFKFB3, PRDX3, ZGPAT
Column: v1.xml-Table_3-Gene

Paper: PMC12262172
